Gene lists read by software from the paper's tables and supplementary files (Rummagene). Names were converted to human gene symbols, whatever the organism studied; row order is not kept.

Genes (5): PLAT DHRS3 BRCA2 FGF1 TOP2A
Column: 1471-2164-9-478.nxml--Unnamed_0
Caption: Pathway Studio database. Those with Holm-Bonferroni adjusted p < 0.05 are shown in Table **4**  Number of interactions among genes in the 203 gene setCDC2CHEK1CDC45LMCM6P21MCM4CDC6GADD45BCMYCPLATFGF1CDC25BMCM2STAT2BRCA2SPA9AP53TIMM23GMNNAGT

Genes (16): MCM4 GMNN AGT TIMM23 PLAT CDC45 CHEK1 STAT2 BRCA2 FGF1 TP53 MCM2 GADD45B CDC25B CDC6 MCM6
Column: 1471-2164-9-478.nxml--Gene

Paper: PMC2572629
